Source: Rummagene, which extracts columns of genes from supplementary tables. Genes are given as human symbols even where the study used another organism, and not in the table's order.

Genes (96): ABL2 AFF4 AK2 ANKRD44 ARHGAP28 ARHGEF7 ASXL1 ATP6V1B2 ATP8A1 ATRN ATXN7 BICD2 BRD3 CAMSAP2 CAPN6 CCDC6 CDK13 CDK17 CHP1 CHST4 CLASP2 CLSPN CNTN1 CTNND2 CYP26B1 DCUN1D3 DDX46 DMBX1 DOCK4 DPY19L4 DR1 ELAVL2 ELMOD1 ENTREP2 ETNK1 FAM168B FAM8A1 FAM91A1 GLS GOLT1B GPAM GPR137C GPRIN3 HAS2 HIPK3 HMG20A IGSF5 ITSN1 KAT6B KIAA1549 LRRC8B MAP2K4 MAP3K20 MINDY3 MOB3B MTCL1 MYH10 NECAP2 NUDT12 OSBPL11 PCDH9 PDS5B PITX2 PPM1L PTPRG REV3L RNF38 RNMT SCHIP1 SCN2A SEMA6A SIPA1L2 SNX8 SRGAP1 STAG1 TAF12 TCF12 TET1 TGFB2 THSD7A TLCD4 TMEM170B TMTC4 TSC1 TSHZ3 TTLL7 UBXN2B ULK2 UNC119B VGLL3 WDFY3 ZC3H12B ZC3H12C ZCCHC24 ZEB1 ZEB2
Column: 13567_2020_736_MOESM2_ESM.docx-0-Gene_Symbol
Caption: Gga-miR-**2**  Additional file 2: List of putative target genes of gga-200a-3p predicted by miRDB. Genes involved in immune-related pathway were identified using DAVID functional annotation tool, and KEGG pathway

Genes (8): GAPDH IL17A LITAF MAP2K4 MAP3K20 MAPK1 MAPK3 SNRPA
Column: 13567_2020_736_MOESM1_ESM.docx-0-Genes
Caption: The oligonucleotide sequence of mature gga-miR-200a-3p was cloned into a pDsRed2-N**1**  Additional file 1: Primer sequences used for quantitative real-time PCR and cloning

Paper: PMC6998359
